Paper: PMC5341840
Gene lists read by software from the paper's tables and supplementary files (Rummagene). Names were converted to human gene symbols, whatever the organism studied; row order is not kept.

Column: oncotarget-07-66822.nxml--Gene_symbol
Caption: To identify potential SS**1**  Twenty candidate downstream target genes of SS18-SSX1 identified by microarray assay were analyzed by RNAiNCPCSHCBP1NID2HOXC11MRPL35CCBE1CEBPGALDH1A3HAUS6FAM54AHOXC10DLX1ZADH2CARD8RYBPDLX2SERTAD4CENPNBCL2E2F8DCP2
Genes (21): ALDH1A3, BCL2, CARD8, CCBE1, CEBPG, CENPN, DCP2, DLX1, DLX2, E2F8, HAUS6, HOXC10, HOXC11, MRPL35, MTFR2, NID2, PC, PTGR3, RYBP, SERTAD4, SHCBP1
